Paper: PMC6381741
Source: Rummagene, which extracts columns of genes from supplementary tables. Genes are given as human symbols even where the study used another organism, and not in the table's order.

Column: 12864_2019_5527_MOESM4_ESM.xlsx-TableS4_Peroxisome-Lysosome-Unnamed_1
Caption: Between 5.5–10.2 million RNAseq reads were obtained from each adult coral sample, while 3.**4**  Table S1. Differentially expressed genes and their GO as in the heat map Fig. 1. Table S2. Gene enrichment analysis from BiNGO in Cytoscape 3.1.1. Each gene set identifies numbers of differentially expressed genes (FDR < 0.05) in GO categories responding to salinity stress id adults or juveniles at the specified time points. Table S3. A. millepora homologues to the ER protein processing system. Results of the KEGG protein processing in the ER (nve04141) pathway searched in the A. millepora protein predictions. Log2FC values of significantly expressed (FDR < 0.05) genes in response to the treatment (hypo-saline) over the control (35 PSU). Table S4. A. millepora homologues to the peroxisome and lysosome systems. Log2FC are values of significantly expressed (FDR < 0.05) genes in response to the treatment (hypo-saline) over the control (35 PSU). Table S5 A. millepora homologues to amino acids metabolism. Log2FC are values of significantly expressed (FDR < 0.05) genes in response to the treatment (hypo-saline) over the control (35 PSU). Table S6. A. millepora homologues to membrane transporter. Log2FC are values of significantly expressed (FDR < 0.05) genes in response to the treatment (hypo-saline) over the control (35 PSU). Table S7. Comparison between differentially express (FDR < 0.05) genes in A. millepora under hypo-saline conditions and other published gene expression or proteomics data. (XLSX 130 kb) (XLSX 118 kb)
Genes (50): PEX1, ACP2, PEX13, CTSD, DHRS4, ATP6V1H, CTSL, GGA2, GAA, CLTA, FUCA1, CTSH, AP1G1, LIPA, ATP6V0A1, SCARB2, PRDX1, HGSNAT, NPC2, SOD1, CLTC, LGMN, CD63, NPC1, ACP5, NOS2, CAT, ASAH1, ATP6V0C, GNS, PEX5, MAN2B1, LAMP1, PEX7, CTSO, ABCB9, EPHX2, CTSB, CD164, M6PR, PSAP, CTSZ, SMPD1, PEX6, PLA2G15, PEX10, SLC25A17, ABCA2, GNPTG, SORT1

Column: 12864_2019_5527_MOESM4_ESM.xlsx-Table_S5_FAA-Unnamed_1
Genes (30): IDH1, AMT, ALDH7A1, MTHFR, CHDH, ARG1, GSTA4, BHMT, ALDH18A1, GSTO1, ALDH4A1, G6PD, GSR, MTR, AGT, DMGDH, OAT, PSPH, DLD, GSTK1, CPS1, NAGS, OPLAH, NOS1, SDS, ANPEP, PRODH, PSAT1, GSTO2, GLUD1

Column: 12864_2019_5527_MOESM4_ESM.xlsx-Table_S6_Transporters-Unnamed_1
Genes (41): ATP6V0E1, SLC9A9, KCNA1, SLC24A4, SLC4A3, ATP6V1D, SLC4A2, SLC6A5, VCP, KCTD3, SLC24A5, KCND2, SLC6A13, SLC26A1, SLC9A8, SLC6A18, SLC6A19, ATP6V0C, SLC9B2, ATP4B, ATP1A1, KCNH6, SLC25A17, SLC24A1, SLC9C1, SLC16A3, SLC6A11, KCNA2, SCN2A, SLC6A1, SLC4A11, ATP6V1F, SLC17A5, SLC4A10, SLC9A2, SCN3A, SLC24A2, ATP6V0A1, KCNC1, ATP2C1, SLC8B1
